Paper: PMC6192719
Source: Rummagene, which extracts columns of genes from supplementary tables. Genes are given as human symbols even where the study used another organism, and not in the table's order.

Column: ijmm-42-05-2489.nxml--Official_gene_symbol
Caption: 2C, 24 genes were potentially involved in miRNA-mRNA interactions (15 upregulated and nine downregulated) (**Table II**)  Genes selected by intersection between RNA sequencing candidates and microRNA putative targetsSLC6A13HIF3AEPB49APLNACVRL1SLC2A5STC1SLC6A8TNS1CAMK1DC1QL1GPR68CD4MMEBNIP3LAPOL6METTL7ATFRCBCL2CHAC1DIO2SLC7A11TMEM144HDAC11
Genes (24): ACVRL1, APLN, APOL6, BCL2, BNIP3L, C1QL1, CAMK1D, CD4, CHAC1, DIO2, DMTN, GPR68, HDAC11, HIF3A, MME, SLC2A5, SLC6A13, SLC6A8, SLC7A11, STC1, TFRC, TMEM144, TMT1A, TNS1
